Paper: PMC9615532
Source: Rummagene, which extracts columns of genes from supplementary tables. Genes are given as human symbols even where the study used another organism, and not in the table's order.

Column: main.nxml--Unnamed_0; main.nxml--SOT_condition
Caption: of postural and serial subtraction performance during the SOT are presented in Table 4, **Table 5**  Spearman’s correlations between NIHTB measures and DTC of SOT equilibrium scoresC1C2C3C4C5C6
Genes (5): C2, C3, C4A, C5, C6
